Paper: PMC12611787 (part 8 of 14)
Source: Rummagene, which extracts columns of genes from supplementary tables. Genes are given as human symbols even where the study used another organism, and not in the table's order.

Column: 41587_2024_2512_MOESM6_ESM.xlsx-A3_metabol_catabol-ensembl_gene_id
Genes (2484): A1CF, A3GALT2, A4GNT, AAAS, AACS, AADAC, AADACL3, AADACL4, AASDH, AASDHPPT, ABCB10, ABCD1, ABCD2, ABCD3, ABCD4, ABCE1, ABCF1, ABCF2, ABCF3, ABCG8, ABHD1, ABHD10, ABHD11, ABHD12B, ABHD13, ABHD14B, ABHD2, ABHD3, ABHD4, ABHD5, ABHD6, ABHD8, ABI2, ABTB1, ABTB2, ABTB3, ACAD10, ACAD11, ACAD9, ACADL, ACADVL, ACBD3, ACBD4, ACBD6, ACBD7, ACMSD, ACO1, ACOD1, ACOT1, ACOT11, ACOT12, ACOT2, ACOT4, ACOT6, ACOT7, ACOT8, ACOT9, ACOX2, ACOX3, ACOXL, ACP5, ACP6, ACSBG2, ACSF2, ACSF3, ACSL5, ACSL6, ACSM1, ACSM2B, ACSM3, ACSM4, ACSM5, ACSS3, ACTG1, ACYP1, ADA2, ADAD1, ADAD2, ADAR, ADCY10, ADCY4, ADCY8, ADI1, ADO, ADPGK, ADPRM, ADSL, AFMID, AGA, AGAP3, AGK, AGL, AGMAT, AGPAT1, AGPAT2, AGPAT3, AGPAT4, AGPAT5, AHCY, AHCYL1, AHCYL2, AICDA, AIRE, AK3, AK4, AK5, AK6, AK7, AK9, AKR1C3, AKR1C4, AKR1E2, AKR7L, ALDH16A1, ALDH1L2, ALDOC, ALG1, ALG10, ALG10B, ALG11, ALG12, ALG13, ALG14, ALG2, ALG3, ALG5, ALG6, ALG8, ALG9, ALLC, ALOX12, ALOX12B, ALOX15B, ALOXE3, AMACR, AMBRA1, AMDHD1, AMDHD2, AMPD1, AMPD2, AMPD3, AMY1A, AMY1B, AMY1C, ANAPC1, ANAPC11, ANAPC13, ANAPC16, ANAPC2, ANAPC4, ANAPC5, ANAPC7, ANKFY1, ANKIB1, ANXA7, AOAH, AOC1, AOC2, APEH, APIP, APOBEC1, APOBEC2, APOBEC3H, AQP3, AQP6, AQP7, AREL1, ARID1A, ARIH1, ARIH2, ARK2C, ARMC5, ARRDC1, ARRDC4, ARSI, ARSJ, ARSK, AS3MT, ASB1, ASB10, ASB11, ASB12, ASB13, ASB14, ASB15, ASB16, ASB17, ASB18, ASB2, ASB4, ASB5, ASB6, ASB7, ASB8, ASB9, ASCC3, ASH1L, ASIC2, ASIC3, ASNSD1, ASPDH, ASPG, ASPNAT, ATE1, ATF6, ATG10, ATG14, ATG16L2, ATG3, ATG4A, ATG4B, ATG4C, ATG4D, ATG7, ATP10A, ATP10B, ATP10D, ATP11A, ATP11B, ATP11C, ATP12A, ATP13A4, ATP2A2, ATP2B1, ATP2C2, ATP5F1E, ATP5MC1, ATP5MC2, ATP5MC3, ATP5ME, ATP5MF, ATP5MG, ATP5PB, ATP5PF, ATP5PO, ATP6V0D2, ATP6V1C2, ATP6V1E1, ATP6V1E2, ATP6V1F, ATP6V1G1, ATP6V1G2, ATP6V1G3, ATP6V1H, ATP8A2, ATP8B1, ATP8B2, ATP8B3, ATP8B4, ATP9A, ATP9B, ATXN3L, AUH, AUP1, AWAT1, AWAT2, AXIN2, AZIN2, B3GALNT2, B3GALT4, B3GALT5, B3GALT9, B3GAT2, B3GNT3, B3GNT4, B3GNT5, B3GNT6, B3GNT7, B3GNT8, B3GNT9, B4GALNT2, B4GALNT3, B4GALNT4, B4GALT6, B4GALT7, BABAM2, BACH1, BACH2, BAG2, BAG3, BAG4, BAG5, BAG6, BAP1, BARD1, BAZ1A, BAZ1B, BAZ2A, BCKDHA, BCKDHB, BCL11A, BCL2L11, BCL6, BCL6B, BCO1, BCO2, BCOR, BDH2, BECN2, BEST1, BEST3, BFAR, BID, BLZF1, BMAL1, BMF, BNIP3, BNIP3L, BOK, BPGM, BPNT1, BPTF, BRAP, BRCC3, BRWD1, BTBD1, BTBD10, BTBD16, BTBD18, BTBD19, BTBD2, BTBD3, BTBD6, BTBD7, BTBD8, BTBD9, BTRC, BUD23, C19orf12, C1GALT1, C9orf72, CACNA2D4, CACUL1, CACYBP, CAMKMT, CAND1, CAND2, CAPN10, CAPN3, CARNMT1, CARNS1, CASC3, CATSPER1, CATSPERB, CBFB, CBL, CBLB, CBLC, CBLL1, CBR4, CBX4, CBX8, CCIN, CCL28, CCNB1IP1, CCNC, CCNF, CCS, CCT2, CDADC1, CDC16, CDC20, CDC23, CDC26, CDC27, CDC34, CDC37, CDCA3, CDKN1A, CERK, CERKL, CERS1, CERS3, CERS4, CERS5, CES3, CES5A, CGRRF1, CH25H, CHAC1, CHAC2, CHD3, CHD4, CHD5, CHD6, CHDH, CHFR, CHI3L1, CHIA, CHID1, CHKA, CHKB, CHMP3, CHMP4A, CHPF, CHST14, CHST15, CIAO1, CISD2, CISH, CLCN4, CLEC16A, CLIC3, CLIC5, CLIC6, CLOCK, CLYBL, CMBL, CMPK2, CNDP1, CNDP2, CNGA1, CNGA2, CNGA3, CNGA4, CNGB1, CNGB3, CNOT4, CNP, COASY, COMMD3-BMI1, COP1, COPS2, COPS3, COPS4, COPS5, COPS6, COPS7A, COPS7B, COPS8, COPS9, COQ10A, COQ10B, COQ2, COQ3, COQ4, COQ5, COQ6, COQ7, COQ8A, COQ9, COX11, COX15, COX16, COX17, COX18, COX19, COX4I2, COX6A1, COX6B2, COX7A2, COX7A2L, COX7B2, COX8C, CPOX, CPSF1, CPT1C, CRPPA, CRYL1, CRYZL1, CSGALNACT1, CSGALNACT2, CSNK2B, CTBS, CTPS1, CTPS2, CUEDC2, CUL1, CUL2, CUL3, CUL4A, CUL4B, CUL5, CUL7, CUL9, CXXC1, CYB561A3, CYB5B, CYB5D1, CYB5D2, CYB5R2, CYB5R4, CYB5R5, CYBRD1, CYCS, CYLD, CYP11B2, CYP26B1, CYP2A6, CYP2C19, CYP2C8, CYP2C9, CYP2J2, CYP2U1, CYP3A7, CYP3A7-CYP3A51P, CYP4F22, CYP4F3, CYP4F8, CYP4V2, D2HGDH, DAD1, DAP, DAPL1, DAXX, DBT, DCAF1, DCAF10, DCAF11, DCAF12, DCAF13, DCAF15, DCAF4, DCAF5, DCAF6, DCAF7, DCAF8, DCST1, DCTD, DCTPP1, DCUN1D1, DCUN1D2, DCUN1D3, DCUN1D4, DCUN1D5, DDA1, DDB1, DDB2, DDHD1, DDHD2, DDIT3, DDOST, DDRGK1, DDT, DDX18, DDX23, DDX4, DDX41, DDX47, DDX50, DDX52, DDX54, DDX56, DECR2, DEF8, DEGS1, DEGS2, DEPP1, DERA, DERL1, DET1, DGAT1, DGAT2, DGAT2L6, DGKB, DGKH, DGKI, DGKK, DGKQ, DGKZ, DGLUCY, DGUOK, DHCR24, DHDDS, DHDH, DHFR2, DHRS4L2, DHTKD1, DIDO1, DIO2, DIS3L2, DLG3, DLST, DMAC2, DMAC2L, DMGDH, DNAJA1, DNAJB2, DNMT3L, DOLPP1, DPF1, DPF2, DPF3, DPM1, DPM2, DPM3, DPYS, DPYSL3, DPYSL4, DPYSL5, DSEL, DTX1, DTX2, DTX3, DTX3L, DTX4, DYNLL1, DYNLL2, DZIP3, E4F1, ECH1, ECHDC1, ECHDC2, ECHDC3, ECI1, ECI2, ECT2L, EDEM1, EDEM2, EEF1A2, EGR1, EGR2, EI24, EIF3F, EIF3H, EIF4E2, EIF4G2, ELOA, ELOB, ELOC, ELOVL1, ELOVL2, ELOVL3, ENC1, ENGASE, ENO4, ENOX1, ENPP2, ENPP7, ENTPD5, ENTPD8, EP400, EPAS1, EPG5, EPHX3, EPHX4, EPM2A, EPN2, ERCC2, ERCC3, ERCC4, ERCC8, ERLIN2, ESCO1, ESCO2, ETFA, ETFB, ETHE1, ETNK1, ETNK2, ETNPPL, EVA1A, EXOC1, EXOC4, EXT1, EXT2, EXTL1, EYA1, EZH1, FA2H, FABP3, FADS3, FAF1, FAF2, FAHD1, FAHD2A, FAM110A, FANCF, FANCL, FAR1, FAR2, FBH1, FBP2, FBXL12, FBXL13, FBXL14, FBXL15, FBXL16, FBXL17, FBXL18, FBXL19, FBXL2, FBXL20, FBXL22, FBXL3, FBXL4, FBXL5, FBXL6, FBXL7, FBXL8, FBXO10, FBXO11, FBXO15, FBXO16, FBXO17, FBXO2, FBXO21, FBXO22, FBXO24, FBXO25, FBXO27, FBXO28, FBXO3, FBXO30, FBXO31, FBXO32, FBXO33, FBXO34, FBXO36, FBXO38, FBXO39, FBXO4, FBXO40, FBXO41, FBXO42, FBXO43, FBXO44, FBXO45, FBXO46, FBXO47, FBXO48, FBXO5, FBXO6, FBXO7, FBXO8, FBXO9, FBXW10, FBXW11, FBXW12, FBXW2, FBXW4, FBXW5, FBXW7, FBXW8, FBXW9, FCSK, FDX2, FEM1A, FEM1B, FEM1C, FEZ2, FGD1, FGD2, FGD3, FGD4, FGD5, FGD6, FH, FIG4, FIS1, FLAD1, FLCN, FN3K, FN3KRP, FOXK1, FOXK2, FOXO1, FOXO3, FOXO3B, FOXRED1, FOXRED2, FPGT, FSCB, FTMT, FUCA1, FUCA2, FUNDC1, FUNDC2, FUT1, FUT2, FUT3, FUT5, FUT6, FUT7, FUT8, FUT9, FXN, FYCO1, FZR1, G2E3, GABARAPL1, GABARAPL2, GAL3ST1, GAL3ST4, GALC, GALK2, GALM, GALNT10, GALNT12, GALNT13, GALNT14, GALNT15, GALNT16, GALNT2, GALNT3, GALNT4, GALNT6, GALNT7, GALNT9, GALNTL6, GALT, GAN, GATA4, GATB, GATC, GBA2, GBA3, GBE1, GBGT1, GCNT1, GCNT2, GCNT3, GCNT4, GCNT7, GDA, GDE1, GDPD1, GDPD3, GDPD4, GFOD1, GFOD2, GFPT1, GFPT2, GGCT, GGT6, GID4, GK, GK2, GK5, GLB1L, GLB1L2, GLB1L3, GLMN, GLOD4, GLOD5, GLRX5, GLT1D1, GLUD2, GLYCTK, GMCL1, GMPPA, GMPR2, GNB2, GNE, GNL3, GNL3L, GNPAT, GNPDA2, GNPNAT1, GOT1L1, GPAM, GPAT2, GPAT3, GPAT4, GPD1L, GPLD1, GPS1, GPSM1, GRHPR, GRWD1, GRXCR1, GRXCR2, GTF2E1, GUCY2D, GUCY2F, GXYLT2, GYS1, GYS2, GZF1, HAAO, HACD1, HACD2, HACD3, HACD4, HACE1, HACL1, HACL2, HADHB, HAGHL, HAP1, HARS2, HAX1, HCCS, HCN1, HDDC3, HECTD1, HECTD2, HECTD3, HECW1, HECW2, HEMK1, HERC1, HERC2, HERC4, HERC6, HEXD, HGD, HIC1, HIC2, HK3, HKDC1, HLTF, HMBS, HMG20A, HMG20B, HMGB4, HMGCLL1, HOGA1, HPDL, HPSE2, HS3ST2, HS3ST3B1, HS3ST4, HS3ST5, HS3ST6, HS6ST3, HSD17B12, HSD17B13, HSD3B7, HSDL1, HSDL2, HSPB8, HSPBP1, HUWE1, HVCN1, HYAL3, HYI, HYKK, IAH1, IBTK, IDI2, IDNK, IDO2, IDS, IFI16, IFIH1, IFT20, IFT88, IL33, ILRUN, ING1, ING2, ING3, ING4, ING5, INMT, INPP1, INPP4A, INPP4B, INPP5A, INPP5D, INPP5E, INPP5F, INPP5J, INPP5K, INPPL1, INSIG1, INSIG2, IP6K1, IP6K2, IP6K3, IPMK, IPPK, IRF2BPL, IRF8, IRF9, IRGM, ISCA2, ITCH, ITPK1, ITPKB, ITPKC, ITPR2, IVNS1ABP, JADE1, JADE2, JADE3, JMJD7-PLA2G4B, JOSD2, KAT6A, KAT8, KATNB1, KBTBD11, KBTBD12, KBTBD13, KBTBD2, KBTBD3, KBTBD4, KBTBD6, KBTBD7, KBTBD8, KCMF1, KCNAB1, KCNAB2, KCNAB3, KCNE4, KCNE5, KCNF1, KCNG1, KCNG2, KCNG3, KCNH3, KCNH4, KCNH8, KCNJ13, KCNJ14, KCNJ15, KCNJ16, KCNJ2, KCNJ9, KCNK12, KCNK13, KCNK15, KCNK16, KCNK4, KCNK7, KCNRG, KCNS2, KCNS3, KCNT1, KCNT2, KCNV1, KCTD1, KCTD10, KCTD11, KCTD13, KCTD14, KCTD15, KCTD17, KCTD18, KCTD19, KCTD2, KCTD20, KCTD21, KCTD3, KCTD4, KCTD5, KCTD6, KCTD7, KCTD9, KDM1B, KDM2B, KDM4A, KDM5B, KDSR, KHK, KIF14, KIF25, KLF15, KLHDC2, KLHDC3, KLHL1, KLHL10, KLHL11, KLHL12, KLHL13, KLHL14, KLHL15, KLHL17, KLHL18, KLHL2, KLHL20, KLHL21, KLHL22, KLHL24, KLHL25, KLHL26, KLHL27, KLHL28, KLHL29, KLHL3, KLHL30, KLHL31, KLHL32, KLHL33, KLHL34, KLHL35, KLHL36, KLHL38, KLHL4, KLHL40, KLHL41, KLHL42, KLHL5, KLHL6, KLHL7, KLHL8, KLHL9, KMO, KMT2B, KMT2C, KMT2D, KMT2E, KMT5A, KMT5B, KMT5C, L2HGDH, LACRT, LAMTOR4, LAMTOR5, LARGE2, LARP1, LCAT, LCLAT1, LDHAL6A, LDHD, LEP, LGALS8, LHPP, LIPC, LIPE, LIPH, LIPI, LIPK, LIPM, LIPN, LIPT2, LIX1, LIX1L, LMO7, LNX1, LNX2, LOC102724560, LOC122455342, LOC128125814, LONRF1, LONRF2, LONRF3, LPCAT1, LPCAT2, LPCAT3, LPCAT4, LPGAT1, LPIN1, LPIN2, LPIN3, LPO, LRR1, LRRC14, LRRC28, LRRC41, LRRC51, LRRC58, LRSAM1, LTN1, LYG1, LYPLA1, LYPLA2, LYPLAL1, LYZL4, LZTR1, MAFK, MAGEB2, MAGED2, MAGEH1, MAGEL2, MAGT1, MALT1, MAN1A1, MAN1C1, MAN2C1, MANBA, MANEA, MANEAL, MAP1LC3B2, MAP1LC3C, MAP1S, MAPDA, MARCHF1, MARCHF10, MARCHF11, MARCHF2, MARCHF3, MARCHF4, MARCHF5, MARCHF6, MARCHF7, MARCHF8, MARCHF9, MARS1, MARS2, MAT2B, MBOAT1, MBOAT2, MCEE, MDH1B, MECR, MED8, METTL2A, METTL6, MEX3A, MEX3B, MEX3C, MEX3D, MFN1, MFN2, MFSD1, MGAM2, MGAT3, MGAT4A, MGAT4C, MGAT4D, MGRN1, MIB1, MIB2, MICAL1, MICAL2, MICAL3, MID1, MID2, MIOX, MKRN1, MKRN2, MKRN3, MLLT10, MLLT6, MLPH, MLST8, MLYCD, MMADHC, MNAT1, MOCS1, MOCS2, MOCS3, MOGAT1, MOGAT2, MOGAT3, MOV10L1, MPI, MPND, MPST, MRI1, MRPL49, MSL2, MSMO1, MSRB1, MSRB2, MSRB3, MT3, MTA1, MTARC1, MTARC2, MTBP, MTCH1, MTCH2, MTCL2, MTDH, MTERF3, MTF2, MTHFD1L, MTHFD2L, MTHFS, MTHFSD, MTM1, MTMR1, MTMR14, MTMR2, MTMR3, MTMR4, MTMR6, MTMR8, MTMR9, MTREX, MUL1, MVD, MYCBP2, MYCN, MYLIP, MYNN, MYO5B, MYRIP, MYSM1, N4BP1, NAA10, NAA20, NAA30, NAA35, NAA40, NAA50, NAA60, NAA80, NACC1, NACC2, NADK, NADK2, NANP, NANS, NAPEPLD, NAPRT, NARF, NAT14, NAT8, NAT9, NBR1, NDN, NDST2, NDST3, NDST4, NDUFAF1, NDUFAF2, NDUFB11, NDUFC2-KCTD14, NEDD4, NEDD8, NEU3, NEU4, NEURL1, NEURL1B, NEURL2, NFX1, NFXL1, NHLRC1, NIPA1, NIT1, NIT2, NLE1, NME1-NME2, NME3, NME4, NME5, NME6, NME7, NMNAT2, NMRK1, NMRK2, NOSIP, NOX1, NOX3, NPC2, NPL, NPRL2, NPRL3, NRBF2, NRBP2, NRF1, NSD1, NSD2, NSFL1C, NSMCE1, NSMCE2, NSMCE3, NT5C, NT5C1A, NT5C1B, NT5C1B-RDH14, NT5C3A, NT5C3B, NT5DC1, NT5DC2, NT5DC3, NTAN1, NTAQ1, NTPCR, NUB1, NUDT1, NUDT11, NUDT12, NUDT13, NUDT14, NUDT15, NUDT16, NUDT16L1, NUDT17, NUDT18, NUDT19, NUDT2, NUDT21, NUDT22, NUDT3, NUDT4, NUDT5, NUDT6, NUDT7, NUDT8, NUP133, NUP160, NUP188, NUP214, NUP37, NUP43, NUP62, NUP88, NUPR1, OAS2, OAS3, OASL, OBI1, OCA2, OCRL, OGDHL, OLAH, OR10G7, OR10K2, OR10Q1, OR1E1, OR1G1, OR1R1, OR2A4, OR2T29, OR2T34, OR2V2, OR2Z1, OR3A1, OR4A15, OR4A16, OR4C15, OR4C6, OR4F15, OR4M2B, OR4P4, OR4Q3, OR51B4, OR52A1, OR52D1, OR52E4, OR52E8, OR52H1, OR52K2, OR52N2, OR52N4, OR52N5, OR56A1, OR56B1, OR56B4, OR5AK2, OR5AS1, OR5M8, OR5P2, OR5P3, OR5T1, OR5T2, OR6B2, OR6K6, OR6S1, OR8D4, OR8H1, OR8H2, OR8H3, OR8K5, ORAI1, OSBPL7, OTUB1, OTUB2, OTUD1, OTUD3, OTUD4, OTUD5, OTUD6A, OTUD6B, OTUD7A, OTUD7B, OTULIN, OTULINL, OXA1L, OXSM, P4HA3, PABIR1, PACS2, PAF1, PAFAH1B2, PAFAH2, PAN2, PANK2, PANK3, PANK4, PAOX, PAPSS2, PARP11, PATZ1, PCBD2, PCGF1, PCGF2, PCGF3, PCGF5, PCGF6, PCK2, PCLO, PCNP, PCYOX1L, PCYT2, PDE12, PDE6D, PDHX, PDP1, PDP2, PDSS1, PDSS2, PDZRN3, PDZRN4, PEDS1, PEDS1-UBE2V1, PELI1, PELI2, PEMT, PEX10, PEX12, PEX2, PFKFB2, PFKL, PFKM, PFKP, PGAM1, PGAM4, PGK2, PGLS, PGLYRP2, PGM2, PGM2L1, PGM3, PGM5, PGP, PGS1, PHF1, PHF10, PHF12, PHF13, PHF14, PHF19, PHF2, PHF20, PHF20L1, PHF21A, PHF21B, PHF23, PHF24, PHF3, PHF7, PHIP, PHOSPHO2, PHPT1, PHRF1, PHYHD1, PHYKPL, PI4K2A, PI4K2B, PI4KA, PI4KB, PIAS1, PIAS2, PIAS3, PIAS4, PIGA, PIGB, PIGC, PIGH, PIGK, PIGL, PIGM, PIGP, PIGU, PIGV, PIGW, PIGX, PIGY, PIGZ, PIK3C2A, PIK3C2G, PIK3R4, PIK3R6, PIP4K2A, PIP4K2C, PIP5K1B, PIP5K1C, PIP5KL1, PJA1, PJA2, PLA1A, PLA2G12A, PLA2G12B, PLA2G15, PLA2G2C, PLA2G2F, PLA2G4B, PLA2G4C, PLA2G4D, PLA2G4E, PLA2G4F, PLA2G5, PLAA, PLAAT3, PLCB2, PLCB4, PLCD4, PLCH1, PLCH2, PLCL2, PLCXD1, PLCXD2, PLCXD3, PLCZ1, PLD6, PLEKHF1, PLEKHF2, PLEKHM1, PLK5, PML, PMM1, PMM2, PMVK, PNLIPRP1, PNLIPRP3, PNPLA1, PNPLA2, PNPLA3, PNPLA5, PNPLA7, PNPLA8, PNPT1, POC1B, POC1B-GALNT4, POFUT1, POLD2, POLD3, POLD4, POLDIP2, POLG, POLG2, POLR1B, POLR1C, POLR1D, POLR1E, POLR1F, POLR1H, POLR2A, POLR2B, POLR2C, POLR2D, POLR2E, POLR2F, POLR2G, POLR2H, POLR2I, POLR2J, POLR2J2, POLR2J3, POLR2K, POLR2L, POLR3A, POLR3B, POLR3C, POLR3D, POLR3F, POLR3G, POLR3GL, POLR3H, POLR3K, POMGNT1, POMGNT2, PPA1, PPA2, PPARGC1A, PPCS, PPIL2, PPIP5K1, PPIP5K2, PPME1, PPOX, PRDM2, PRDM6, PRDM7, PRDX1, PRDX3, PRDX4, PRIM1, PRIM2, PRKAG2, PRKAG3, PRKN, PRMT2, PRMT6, PRMT7, PRMT8, PRMT9, PRODH2, PRPF19, PRPS1, PRPS1L1, PRPS2, PRPSAP1, PRPSAP2, PRUNE1, PRXL2B, PSMA8, PSMB11, PSMC5, PSMD10, PSMD12, PSMD14, PSMD4, PSMD6, PSMD7, PSMD8, PTER, PTGDS, PTGES2, PTGR3, PTPN22, PWP1, PYCARD, PYGO1, PYGO2, PYROXD1, QARS1, QRSL1, QTGAL, QTMAN, RAB1B, RAB3GAP1, RAB3GAP2, RAB40C, RABGEF1, RAD18, RAD23A, RAD23B, RAD54L, RAE1, RAG1, RANBP2, RAPSN, RARS1, RARS2, RASIP1, RBBP4, RBBP5, RBBP6, RBBP7, RBCK1, RBKS, RBSN, RBX1, RC3H1, RCBTB1, RCBTB2, RCHY1, RDH10, RDH16, REV3L, RFC5, RFFL, RFPL4B, RFWD3, RGN, RHBG, RHOBTB1, RHOBTB2, RHOBTB3, RIGI, RIMKLA, RIMKLB, RIMS1, RIMS2, RING1, RLIM, RMC1, RMND5A, RMND5B, RNF10, RNF103, RNF11, RNF111, RNF112, RNF113A, RNF114, RNF115, RNF121, RNF122, RNF123, RNF125, RNF126, RNF133, RNF135, RNF138, RNF139, RNF14, RNF141, RNF144A, RNF144B, RNF145, RNF146, RNF148, RNF151, RNF152, RNF157, RNF166, RNF168, RNF169, RNF17, RNF170, RNF180, RNF181, RNF182, RNF183, RNF185, RNF186, RNF187, RNF19A, RNF19B, RNF2, RNF20, RNF207, RNF208, RNF212, RNF212B, RNF213, RNF214, RNF215, RNF216, RNF217, RNF220, RNF222, RNF223, RNF224, RNF24, RNF25, RNF26, RNF31, RNF32, RNF34, RNF38, RNF39, RNF4, RNF40, RNF41, RNF44, RNF5, RNF6, RNF7, RNF8, RNFT2, RPE, RPEL1, RPH3A, RPH3AL, RPL5, RPP14, RRAGB, RRAGC, RRAGD, RSF1, RSPRY1, RUBCN, RUBCNL, RUFY1, RUFY2, RUFY4, RUVBL2, RWDD3, S100A8, S100A9, SAG, SARDH, SARS2, SASH1, SAT2, SATL1, SC5D, SCAF11, SCCPDH, SCFD1, SCO2, SCP2, SDHAF3, SDR16C5, SDR39U1, SDR42E1, SDR9C7, SEH1L, SENP1, SENP2, SENP3, SENP5, SENP6, SENP7, SENP8, SEPHS1, SEPHS2, SESN1, SESN2, SESN3, SETD1B, SETD2, SETDB1, SETDB2, SETMAR, SFXN1, SFXN2, SFXN3, SFXN4, SFXN5, SGSH, SH3GLB1, SH3RF1, SH3RF2, SH3RF3, SHARPIN, SHKBP1, SHPK, SHPRH, SIAE, SIAH1, SIAH2, SIAH3, SIRT4, SIRT6, SKIC8, SKP2, SLC10A7, SLC13A5, SLC16A10, SLC16A11, SLC16A13, SLC16A14, SLC16A9, SLC17A2, SLC17A3, SLC17A4, SLC18B1, SLC20A1, SLC23A3, SLC24A1, SLC25A1, SLC25A11, SLC25A14, SLC25A16, SLC25A17, SLC25A19, SLC25A21, SLC25A23, SLC25A24, SLC25A25, SLC25A26, SLC25A27, SLC25A28, SLC25A3, SLC25A30, SLC25A31, SLC25A32, SLC25A33, SLC25A34, SLC25A35, SLC25A36, SLC25A37, SLC25A38, SLC25A39, SLC25A40, SLC25A41, SLC25A42, SLC25A43, SLC25A44, SLC25A45, SLC25A46, SLC25A47, SLC25A48, SLC25A51, SLC25A53, SLC26A11, SLC26A7, SLC27A2, SLC27A3, SLC27A4, SLC27A5, SLC27A6, SLC30A10, SLC30A2, SLC30A3, SLC30A4, SLC30A5, SLC30A6, SLC30A7, SLC30A8, SLC30A9, SLC31A2, SLC33A2, SLC35A1, SLC35A2, SLC35A3, SLC35A4, SLC35B1, SLC35B2, SLC35B3, SLC35B4, SLC35C1, SLC35D1, SLC35D3, SLC35E1, SLC35E2B, SLC35E3, SLC35E4, SLC35F1, SLC35F2, SLC35F3, SLC35F5, SLC35G1, SLC35G2, SLC35H1, SLC38A10, SLC38A7, SLC39A1, SLC39A13, SLC39A3, SLC39A7, SLC45A1, SLC45A3, SLC48A1, SLC4A1AP, SLC4A3, SLC4A9, SLC67A2, SLC75A1, SLC7A13, SLC9A4, SLC9A5, SLC9A8, SLC9B1, SLC9B2, SLC9C1, SLN, SLX4, SMAD7, SMCR8, SMPD2, SMPDL3A, SMU1, SMURF1, SMYD1, SNRNP200, SNRNP40, SNRNP70, SNURF, SNX32, SOCS1, SOCS2, SOCS3, SOCS4, SOCS5, SOCS6, SOCS7, SP110, SPATA18, SPHK2, SPNS1, SPOPL, SPSB1, SPSB2, SPSB3, SPSB4, SQSTM1, SREBF1, SREBF2, SRM, SRXN1, ST20-MTHFS, ST3GAL2, ST3GAL3, ST6GAL1, ST6GAL2, ST6GALNAC1, ST6GALNAC2, ST6GALNAC5, ST6GALNAC6, ST8SIA5, ST8SIA6, STAMBPL1, STAR, STARD4, STARD5, STARD6, STARD7, STARD8, STARD9, STING1, STUB1, STX17, STX1A, SUGT1, SULT1C3, SULT6B1, SUMO2, SUMO3, SUPT20H, SUPT5H, SUV39H1, SUV39H2, SVIP, SVOP, SYNJ1, SYNJ2, SYNPO2, SYTL1, SYTL2, SYTL3, SYTL4, SYTL5, SYVN1, TAB3, TAF1D, TAF3, TALDO1, TAP1, TAP2, TATDN1, TAX1BP1, TBC1D1, TBC1D12, TBC1D14, TBC1D17, TBC1D25, TBC1D5, TBL1X, TBL1XR1, TCF19, TCN2, TDO2, TECPR2, TECR, TECRL, TEX264, TFEB, TGDS, THEM4, THEM5, THNSL2, THTPA, TICAM1, TIGAR, TKFC, TKT, TKTL1, TKTL2, TLE1, TLE2, TLE3, TMBIM6, TMEM129, TMEM208, TNFAIP1, TNFAIP3, TNIP1, TNIP2, TNIP3, TOLLIP, TOMM20, TOMM22, TOMM40, TOMM5, TOMM6, TOMM7, TOMM70, TOPORS, TP53INP1, TP53INP2, TPCN2, TPT1, TRAF2, TRAF3, TRAF4, TRAF5, TRAF6, TRAF7, TRAIP, TRAK2, TRAPPC8, TRIB1, TRIB2, TRIB3, TRIM10, TRIM11, TRIM15, TRIM17, TRIM2, TRIM21, TRIM22, TRIM23, TRIM25, TRIM26, TRIM27, TRIM3, TRIM31, TRIM32, TRIM33, TRIM34, TRIM35, TRIM36, TRIM37, TRIM38, TRIM39, TRIM40, TRIM41, TRIM42, TRIM43, TRIM45, TRIM46, TRIM47, TRIM5, TRIM50, TRIM52, TRIM54, TRIM55, TRIM56, TRIM58, TRIM59, TRIM6, TRIM60, TRIM61, TRIM62, TRIM63, TRIM65, TRIM66, TRIM67, TRIM68, TRIM69, TRIM7, TRIM71, TRIM72, TRIM8, TRIM9, TRIML1, TRIP12, TRIT1, TRPC1, TRPC4AP, TRPC7, TRPM1, TRPM5, TTC3, TULP4, TUSC3, TXN, TXN2, TXNRD3, UAP1L1, UBA5, UBA6, UBA7, UBAC1, UBAP1, UBAP2, UBD, UBE2A, UBE2B, UBE2C, UBE2D1, UBE2D3, UBE2E1, UBE2E2, UBE2E3, UBE2F, UBE2G1, UBE2G2, UBE2H, UBE2J1, UBE2J2, UBE2K, UBE2L5, UBE2L6, UBE2M, UBE2NL, UBE2O, UBE2Q1, UBE2Q2, UBE2QL1, UBE2R2, UBE2S, UBE2T, UBE2U, UBE2V2, UBE2W, UBE2Z, UBE3A, UBE3B, UBE3C, UBE3D, UBE4A, UBE4B, UBFD1, UBL5, UBL7, UBOX5, UBQLN1, UBQLN2, UBQLN4, UBR1, UBR2, UBR3, UBR5, UBR7, UBXN1, UBXN2A, UBXN2B, UBXN4, UBXN6, UBXN7, UBXN8, UCHL1, UCHL3, UCK1, UEVLD, UFC1, UFD1, UFM1, UFSP1, UFSP2, UGP2, UGT1A10, UGT1A7, UGT2A1, UGT2A3, UGT2B10, UGT2B11, UGT2B15, UGT2B17, UGT2B28, UGT2B4, UGT2B7, UHRF1, UHRF2, UNK, UNKL, UPB1, UPRT, UQCRHL, URAD, URM1, UROC1, UROS, USP10, USP11, USP12, USP15, USP16, USP18, USP20, USP21, USP22, USP24, USP25, USP26, USP27X, USP28, USP29, USP3, USP31, USP33, USP34, USP35, USP36, USP37, USP38, USP39, USP4, USP40, USP42, USP43, USP44, USP45, USP46, USP48, USP49, USP5, USP50, USP51, USP53, USP54, USP8, USP9Y, USPL1, UVRAG, UXS1, VARS2, VCPIP1, VPS11, VPS13A, VPS13C, VPS13D, VPS41, VPS4A, VPS4B, VPS51, VPS8, WAC, WDFY1, WDFY2, WDFY3, WDR12, WDR24, WDR26, WDR41, WDR45, WDR45B, WDR5, WDR53, WDR59, WDR5B, WDR6, WDR76, WDR81, WDR82, WDSUB1, WDTC1, WSB1, WSB2, WWOX, WWP2, XBP1, XPA, XYLB, XYLT1, XYLT2, YOD1, ZBTB1, ZBTB10, ZBTB11, ZBTB12, ZBTB14, ZBTB16, ZBTB17, ZBTB18, ZBTB2, ZBTB20, ZBTB21, ZBTB22, ZBTB24, ZBTB25, ZBTB26, ZBTB3, ZBTB32, ZBTB33, ZBTB34, ZBTB35, ZBTB37, ZBTB38, ZBTB39, ZBTB4, ZBTB40, ZBTB41, ZBTB42, ZBTB43, ZBTB44, ZBTB45, ZBTB46, ZBTB47, ZBTB48, ZBTB49, ZBTB5, ZBTB6, ZBTB7A, ZBTB7B, ZBTB7C, ZBTB8A, ZBTB8B, ZBTB9, ZC3H12A, ZC3HC1, ZFAND2A, ZFAND3, ZFAND5, ZFAND6, ZFPL1, ZFTRAF1, ZFYVE1, ZFYVE16, ZFYVE21, ZFYVE26, ZFYVE28, ZFYVE9, ZKSCAN3, ZMIZ1, ZMIZ2, ZMYND11, ZMYND8, ZNF341, ZNF451, ZNF598, ZNRF1, ZNRF2, ZNRF3, ZRANB1, ZSWIM2, ZSWIM5, ZSWIM6, ZSWIM8, ZUP1, ZYG11A, ZYG11B
